Paper: PMC11142229
Gene lists read by software from the paper's tables and supplementary files (Rummagene). Names were converted to human gene symbols, whatever the organism studied; row order is not kept.

Column: media-1.pdf-7-GBP5
Genes (19): APOL1, APOL6, CD274, CXCL10, CXCL11, CXCL9, ETV7, GBP1, GBP3, GBP4, IDO1, IRF8, OR2I1, PLAAT4, PSMB9, RUFY4, SAMD9L, UBD, XAF1

Column: media-1.pdf-7-CXCL9
Genes (19): APOL1, APOL3, APOL6, BATF2, CD274, CXCL10, CXCL11, ERP27, ETV7, GBP1, GBP2, GBP3, GBP5, IDO1, PLAAT4, PSMB9, RSAD2, RUFY4, UBD
